Source: Rummagene, which extracts columns of genes from supplementary tables. Genes are given as human symbols even where the study used another organism, and not in the table's order.

Genes (186): UQCRB, TBL1XR1, ENO2, PSME1, PPA1, HK2, CYCS, ACSL3, MAPKAPK2, RPL14, CYB5R3, PPP2R1A, RPL22, GPI, FBP1, NME4, CNDP2, B4GALT1, GSTP1, FADS1, KPNB1, UQCRC1, SLC25A6, VAPA, PSMB1, TPI1, STXBP1, PODXL2, ACSL4, PSMA7, ADIPOR1, HK1, AHR, DBI, ACSL5, HSPG2, LRP10, IDS, GALE, PFKP, ARF1, RPL15, TYMP, RPS20, RPL35A, PRELP, MARCKS, CHPF2, GUSB, BPNT2, RPS4X, PSMA2, LTA4H, MAT2A, HEXB, RPL11, GNG12, MDH2, PPP1CB, CTSA, SCP2, DDAH1, CD44, DHCR24, GM2A, B4GALT5, RPL37, SDC3, GPX1, ITPR3, PSMD2, TPR, STARD7, MGLL, PYGL, CS, UBB, SDHA, SCD, SDHC, GPCPD1, SERINC2, LUM, POR, PPP1CA, PGAM1, CYC1, CMPK1, PSMB9, MED13L, AGRN, ALDH2, SLC16A3, FDPS, SDC1, RPL23A, DCN, PSAP, GSTK1, AZIN1, RPL19, UBC, UCP2, PYCR1, AHCYL1, ACSL1, GLO1, PGK1, RPL30, TK1, HSD17B11, IMPDH2, LPGAT1, PSMD4, PPT1, HSP90AB1, VDAC1, ENO1, OAZ1, RPL36AL, CHPF, LRP1, PAPSS2, HMGCS1, FHL2, GNAI2, COX7C, DNM2, MGST1, PFKL, LRPPRC, GLUD1, IQGAP1, RPL23, ALDOA, PSME2, OGDH, SREBF1, AKR1A1, SLC44A4, AK2, PSMB8, RPS25, GDE1, SREBF2, GAA, ADH5, PFKFB3, COX6A1, TKT, HEXA, ORMDL3, SLC44A1, GPX4, PRKAR1A, ASAH1, ECHS1, MAN2B1, AOC3, COX4I1, SLC3A2, EPRS1, RPL3, NDUFS5, PARP14, ELOVL5, PON2, SDC4, SAT1, ABCC3, RPL6, RPLP2, GLUL, NME1, ARSD, SUMO2, RRM2, NCOR2, TSPO, COX8A, TNFRSF21, DHCR7, GNB1, IMPA2, SERINC1, PSMB4
Column: 12672_2026_5480_MOESM1_ESM.xlsx-Sheet1-HugoSymbol

Genes (198): CGB5, ZNF679, LRTM2, CALCA, PAGE4, PAQR9, PAK3, DSG3, SCGB2A1, DHRS2, CEACAM18, ZP2, SCGB3A2, TAC1, FTHL17, OR4A16, CRYBA2, GNRH2, NKX2-6, CELA3B, MYPN, FEV, SLC17A1, TECRL, GCG, ACTL6B, CRH, MARCHF4, DUOXA2, PRODH2, CACNG7, FGF5, SLC14A2, PCDH8, HSD17B13, FRG2B, NLRP13, HRG, CTRB2, SI, ZACN, SLC3A1, ONECUT3, PSG5, KRT37, SNTG1, SALL3, MMP20, SLCO1B1, LGALS14, CRYGD, GPR26, UCN3, APOA5, FAM9A, GABRA2, RHAG, KCNT1, LRRC19, CLDN22, A4GNT, ACTL8, SHISA9, SOX3, MYO18B, ADH4, CHGA, PRDM9, SLC1A6, CLPS, CTRB1, SPATA21, ADH7, CRP, SLC7A3, PCSK1, CPA1, BARHL2, VTN, PSG9, MUCL1, IGFBP1, C8A, INS-IGF2, FSHB, SPRR2G, REG3G, TCHHL1, CGB1, KCNG1, HDGFL1, GPA33, KRT77, CPA2, APOC3, SSX4, SLC12A3, SNX31, GH2, APOA1, OLAH, MT1A, AXDND1, CREB3L3, EN1, SERPINA6, TBX10, PCK1, CRCT1, ADAM30, KCTD4, SPACA7, F2, POU3F3, VGLL2, PSG6, ZIC3, NMRK2, GAGE12F, CYP2C19, BRS3, NR1I2, PRB4, GAGE1, SLC35F4, PAGE2, PSG2, PRAC1, CALN1, MTMR7, CEL, TMEM229A, ARHGAP36, PSG1, CDHR5, AFP, CELA2A, RGS7, SLC39A5, CDH22, CT47B1, DAZL, HTR1E, NTS, PSG7, LRRC55, TRIM49, TMEM196, LBP, FABP7, PSG11, KRT33A, NTSR1, USH1C, PNLIP, B3GALT2, ALB, TNMD, ODAM, FBN2, CT47A11, SOST, PDIA2, KRT9, GABRP, APOB, COL11A2, CAPN6, GAGE2E, GLRA2, STUM, EIF4E1B, MUC2, CEACAM7, ONECUT2, TSPY1, NHERF4, ACOT12, MYF5, CELA3A, FAM3D, NPY, FGF19, SLC9A2, COLEC10, VSTM2A, KIR3DL2, KRT31, SCGN, G6PC1, NPSR1, CLRN3, CFHR2, HAND1, APOA2, RBMY1B, HCN1, DEFB103B
Column: 12672_2026_5480_MOESM4_ESM.xlsx-Up_Genes_Subtype2-Hugo_Symbol

Genes (136): EMX2, RTP1, ATOH1, S100G, PRG4, KRT20, GRIA1, LIPF, UGT2A1, CALB1, HMGCS2, ITLN1, FER1L6, COX8C, HSD17B13, SYNPR, OBP2B, RAX, UGT1A8, ZACN, SERTM1, MORC1, GABRP, NRSN1, CYP2W1, MSTN, CYP2A6, FLG2, BTNL3, AGTR2, PRB2, GUCA1C, KCNK10, PRB1, VSX2, PGA4, OLFM4, MUC17, NNAT, UGT2A3, SRARP, PRLHR, WFDC12, TBX10, C6orf58, TNNT3, MYOC, MUCL3, MYL2, CLDN18, CYP2A7, VCX2, CALML3, MUC6, BHMT, SERPINA7, HTR3E, CA6, GKN1, HTR3C, REG4, KRT76, LYPD2, WNT16, SCGB2A2, GFRA4, GNAT3, GAGE13, TFF2, ATP4A, DAZ2, CD300LG, TMEM229A, UGT3A1, SPRR2G, MIA, HTR3B, SLC13A2, ACTN3, PRB4, NEUROD4, SLC6A4, KRTDAP, CDH9, LCN15, RSPO1, PRB3, TSPYL6, SLC30A8, CYP11B1, TKTL1, TAC4, SLC6A5, OTOP1, UCN3, PKHD1L1, AQP2, PSAPL1, A4GNT, DUOX2, SPAG11B, NXPE1, SPATA16, SLC17A6, B3GALT5, CSN1S1, INS, SLC9A4, ADAD2, MMP27, FGF3, MTMR7, BTNL8, SPAG11A, PRSS33, OBP2A, LRRTM3, DKK4, GDPD2, MSMP, TRIM71, CHRDL2, LHFPL3, GAGE2E, CRISP1, PLA2G2A, EPCIP, ADAMTS19, DAZ3, NKX6-2, EDN3, KRT77, WFDC5, DAZ1, SLC10A2, PHGR1
Column: 12672_2026_5480_MOESM4_ESM.xlsx-Up_Genes_Subtype1-Hugo_Symbol

Genes (18): CLPS, G6PC1, SLCO1B1, APOB, ACOT12, PRODH2, APOC3, CTRB2, TECRL, CTRB1, ALB, OLAH, PCK1, APOA1, APOA2, GCG, PNLIP, FABP7
Column: 12672_2026_5480_MOESM4_ESM.xlsx-Up_MetabGenes_Subtype2-Hugo_Symbol

Genes (17): FGF3, BHMT, HMGCS2, KRT20, REG4, GKN1, MUCL3, ADAMTS19, PRB3, EDN3, PRB1, S100G, PRB2, KRT76, CHRDL2, CDH9, LIPF
Column: 12672_2026_5480_MOESM4_ESM.xlsx-Up_MetabGenes_Subtype1-Hugo_Symbol

Paper: PMC13547566
